Paper: PMC8492341
Gene lists read by software from the paper's tables and supplementary files (Rummagene). Names were converted to human gene symbols, whatever the organism studied; row order is not kept.

Column: jciinsight-6-146098-s030.xlsx-Supplementary_Table_7-Symbol
Caption: Supplemental tables 1-7
Genes (1310): SDSL, GLIS3, AGPAT4, CSRNP1, TMEM163, GTF2IRD1, ZNF28, DAAM2, IL31RA, CLIP2, KLF10, GRIN1, CRADD, VGF, FKBP10, NPR1, PID1, NR4A1, TMEM253, F2RL1, VEZT, ABCA1, SPOCK1, KRCC1, IGF1R, LIMA1, BCAT1, IGFBP2, WNT5B, SFMBT2, ZNF564, IVL, OVOL2, AMOTL2, FAM133B, ARHGEF33, MAFF, GPX7, ZNF808, KLHDC7B, ZNF468, ADM, LAMA1, LOX, KRABD1, SYN2, TXNIP, PRDM8, TSC22D1, SRGAP3, AKR1B10, ABCA13, ATF3, KIAA1217, OSCP1, TGFB1I1, F2RL2, ZNF26, ANKH, MXD1, METTL27, NHLRC1, NPAS4, HTRA3, PALM2AKAP2, SLC22A23, ZIC5, TIFA, MEIS1, COL4A1, ZBTB46, PLAC8, PIK3R3, TPST2, IER2, WNK4, SLC6A17, CD82, SPRED3, APOL1, CAMK1D, CR2, SLC52A3, G0S2, SPDL1, ACOX2, GCNT1, ZNF613, PCDHA3, DGLUCY, ARHGEF5, FZD8, SEMA3C, NFKBIA, LPXN, PTPRS, ZBED2, SOX7, FAM167A, CACNA1B, STING1, ZNF669, PLD6, ZNF628, CIITA, KIFC2, CADPS2, FRMD6, CLDN7, SYCP2L, FHAD1, CTAGE4, MRC2, GIPC3, H4C15, ZNF883, BIRC3, SLCO5A1, TNFRSF1B, SLC15A3, BTG1, ZSCAN31, PRRC2C, PGBD2, BLTP3B, NFATC2, PRSS22, ARHGAP20, FOXL1, HRCT1, MERTK, CYP1A1, SLC16A9, GADD45B, ZSCAN21, KCND1, SPSB1, CLCF1, TNS1, DUSP5, TENT5B, DMTF1, SHLD3, CYP4F3, B4GALNT3, LRCH2, COL12A1, KDF1, ZNF430, SOCS3, MPZL2, TRIM38, SYT1, ANK1, GALNT9, IGLON5, ZNF800, ZMAT1, BST1, PRIMA1, TSPAN7, SMIM43, FOXL2, SERPINA1, ADAM8, DTX2, CBLC, UBE2N, REXO5, CA2, ALDH1A3, ARHGDIB, TDRD6, LAMB1, OBSCN, GPRC5C, HEY2, MAP10, PISD, CD83, PAPSS2, BCL10, TTC22, LIF, IRF5, ZBTB43, PTBP2, INPP5A, EEA1, RRP15, PRICKLE1, EDN2, ADPRM, ZNF625, DYRK1A, PHACTR2, HOXB8, PTK2B, CCL28, PDE5A, TNFAIP3, APLN, MATCAP2, NFKBIE, SLC4A4, PIEZO2, PAK6, RNF128, SEMA3F, TLR3, CD74, RET, ZNF577, LIMS2, IL6, NANOS1, PHLDA1, PNPLA4, TCHH, SRGAP1, C1orf116, OLFM1, MAP3K12, HOMER1, ZNF790, MTUS1, NPR3, CITED2, PCDHB8, ELF3, NEK3, MAP7D3, PDE4B, OSBPL8, EPS8L1, ARG2, SORT1, IFI16, C5orf34, NRG4, BAZ2B, ZNF649, GSAP, FOXL2NB, SLC18A2, RAPGEF4, PIP5KL1, CACNG4, MYLK, C6orf141, SEMA3E, TKTL1, HBEGF, CLIC6, CASQ2, MYB, ZNF528, BRSK2, DYSF, PTP4A1, ELAPOR1, DZIP1, GRIN3B, TMEM74, SIRPB1, UPK1A, RDH10, ZFP82, SERPINB5, CD24, SNN, STRIP2, ERICH5, APOBEC3G, ACP7, ARRDC4, RTL8A, MYO10, ZNF268, ZKSCAN1, SUSD5, RAP1GAP2, HHIPL2, RUNDC3B, LPCAT1, RCOR2, NDST1, MAOA, ZNF730, NFIB, SLC7A5, SIX2, CDK17, ZNF678, DET1, KIT, ZNF844, FOXJ1, LAD1, GBP3, FBLN2, SHOC1, ZNF280C, IFFO2, IFNLR1, TMCC3, PLPP3, BTNL9, IFITM2, MBNL3, CGNL1, H3C14, CEBPB, STX1A, KIF1A, DIO2, GFPT2, PLK2, ADORA2A, DEUP1, SACK1B, ITGA7, ZNF501, BICC1, OAS2, FKBP11, CCDC148, RNF212, GJA1, KRTCAP3, SDR16C5, ARPC1B, MDFI, ERN1, ROBO1, KLF6, TPBG, GNG11, CPE, VWA1, PLXNB3, ICAM1, RNASE4, TENT5C, PTPRH, FCMR, ROR2, UBE2QL1, DSP, SHC3, SUSD2, INO80, PITX2, RHOU, ANGPTL4, THSD1, N4BP3, EFHD1, NR1D2, KIF5A, ACSL5, EMP1, PLOD1, LGALS3BP, LYPD3, TUBA1A, IGFBP3, PXDN, BHLHE40, MASP1, NBPF12, CHD5, CXCL2, NOCT, ZNF665, FGF11, CEP295, KLF2, KCNN4, PRR15, ZNF724, PYGO1, TMEM200C, SELPLG, NAMPT, NME1-NME2, ZNF582, NRDE2, TMEM184A, ITGB2, SLC38A3, ZNF442, NFIA, RP1, LMTK3, OVGP1, PROC, RASL10A, CXCL1, DUSP10, PCDHGB7, EGLN3, STAP2, RNF223, RYR1, SUSD3, CCN5, TUBB4A, VWDE, LASP1NB, GLIPR1, FGFBP1, LXN, CLCN4, ZNF853, ZNF467, BLACAT1, RIMBP3, ADAMTS6, CD274, MSI1, FAS, IDNK, DTX4, KRT81, TRIM34, NRIP3, GPR87, PRDM5, LRP3, ZNF3, NKAIN1, TTC9, ZNF212, RSRC2, RRAD, DMRTA2, CTSV, DLK2, HMGA2, HSPB1, FAT4, CPEB4, USP43, OAS3, FBXO4, B3GNT5, SLC25A27, RAC2, PRKG2, COL17A1, LYNX1, DNAJC1, ZNF454, EEF1A2, MAK, LAMB3, PARD6B, ACOXL, STARD13, AKR1C3, TAMALIN, ZNF793, NATD1, PDZD4, IL33R, ZNF273, NGEF, DOK3, SLC16A2, RGS5, ING3, LIMCH1, AASS, C21orf91, APOL6, KIF6, CCNL1, NR4A3, RADX, TMEM45A, ZNF135, ELK3, GALNT3, PMAIP1, TMEM74B, EEIG2, PDE4A, BTBD19, MUC22, SLIT2, UBL3, PLCH1, PSRC1, CTHRC1, LPIN1, PTK7, ENC1, EPCAM, DSC3, SEMA3D, IL11, SERPINE1, TLCD4-RWDD3, MAP7, CCNG2, COL4A5, PNMA2, MATN2, HIVEP1, SOBP, SLCO2B1, ADGRG1, CYLC2, SLFN12L, BCHE, ZNF773, SLC22A3, PKP1, CXCL8, CXCL5, MYO1E, AZIN2, CES3, MYL9, L3MBTL4, PRRT2, SEPSECS, SMAGP, DDIT3, SLAMF7, MCTP1, APOBEC3B, BEND4, NCKAP5L, DPYSL2, SDCCAG8, RASD1, FAM228B, MTMR7, CISH, MAPK15, TLCD4, CPNE5, STMN3, ARL4C, ZNF583, LGSN, ZNF256, LYPD1, PRR18, RSPO3, ZC3H12C, SYT8, ELOVL2, SPRY4, PDZK1IP1, LAMA5, DNAJC15, JAG1, IMMP2L, TNFRSF10D, SLC6A3, RASGRF2, FAM86B2, USH1C, FSTL1, MMP16, FGD6, ZNF766, ESM1, CPNE4, NPTX1, RAB38, DKK3, TNFRSF11A, IGFN1, TMEM116, NDRG1, PACSIN1, CD38, NCF2, P2RX5, MOB3C, BMPER, LPAR3, EPHA4, CATSPERT, MYADM, IGF2BP3, GNA15, TNFRSF6B, RHBDL2, NT5DC3, ESRP1, IFIH1, HERC6, HDAC9, ZNF92, UPP1, KDM7A, TRABD2A, ZNF610, RAB7B, SLC49A3, CA12, HERC5, DISC1, MMP1, PDZD2, DRC11, CYP1B1, P2RY6, ADAMTS16, SLC38A2, XAF1, TPPP, THBS1, MYH15, ATP8A2, VSTM4, P3H3, DAB2, ADAMTS12, LETM2, DUSP4, PTPN21, AKR1C2, FMN2, EFNA1, ARSL, ST14, GCNT3, PRR4, BMP4, KIF26B, ISG20, HSH2D, TNC, ZNF267, NTSR1, SCD5, EVA1A, HSPA1B, HOXA9, SPRY2, ZNF69, ZNF43, SMTN, ZC3H6, MCL1, PPP1R15A, KRABD2, HSPB8, CYLD, CREG2, ZNF570, PLLP, LONRF2, MUC16, KCNIP2, MX1, CNOT4, DDX60, ZFHX2, KIAA0319, PTK2, BDH1, PIK3IP1, FOXD1, RHEBL1, BACH1, GUCY1B1, NEDD4L, SLC7A4, COL4A2, LMO1, PEX16, TRAM1, MLH1, LTN1, ZNF425, TNNC1, ZNF469, PTPRU, ANKRD1, DHX58, ATP8A1, ZNF383, RIPK4, GREB1, MN1, ZNF677, SAMD9, EPPK1, TMEM88, XDH, INKA2, SLC16A14, STK32A, PEG10, CSF1, ZNF165, ZKSCAN5, CPM, GRB7, LRATD2, ITPKA, SMPD1, CFAP43, PDE6B, DMRT3, RAB3IP, C8orf88, FGB, HIVEP2, H4C8, RAD52, ENOX1, BEX4, PPP4R4, ADIRF, IRAK4, NMNAT2, MYRIP, CAVIN2, BRICD5, ZNF594, SYK, MLLT11, TCF7, SLC34A2, CXCL3, FBXL13, POF1B, BCL2A1, GORAB, AMBRA1, IFIT1, TAGLN, RNF157, BTG2, BCL2L15, S100A3, TP73, CHSY1, PYCARD, IL24, TRAF1, DGAT2, PGRMC2, GATA6, MCAM, SH3TC1, TOX2, PTPRJ, CAMK4, SHOX2, ARHGAP4, OXER1, SCNN1A, TMEM178B, RCHY1, HSPA2, ZFP36, CYTH4, BMP8B, CSRP1, NR2F1, IL1RN, RNF182, P3H2, CCDC122, PEAR1, ABL2, ZNF217, ARID5B, HSPA6, MLLT3, KRT19, DDIT4L, PAX8, PCSK1N, MET, ZDHHC17, FRMD3, BARX2, KRTAP2-3, SP4, IL17RE, TREM1, SPSB4, H2AC19, DOCK11, CCDC17, GLRB, PLAU, ZSWIM4, ZNF385B, CDH3, UBA7, HES7, TIMP4, INSC, CLDN11, KANK3, MARCKS, CALML4, CAPN3, TMEM255B, CERS1, ANKRD23, ZFPM2, DNM1, IRF7, MYC, SCYL3, FBN1, ST3GAL1, COL18A1, AKR1C1, PCDHA12, GHDC, PLEKHA6, OLFML2A, PGCKA1, LTK, PSD4, ADAP2, GPNMB, F3, PPP1R15B, AASDH, UPK3B, CECR2, TAF1A, SKIDA1, JCAD, TBX20, SH3RF3, MYEOV, IL7, GABRQ, IL18R1, STEAP1, CNIH2, ZNF697, PTGES, PPCDC, CRIP2, ARHGAP24, JPH1, EFEMP1, PLK3, TJP3, HOXA13, BCL3, HELB, SH3TC2, ODR4, DUSP6, USP18, EFNB2, RAET1L, IL18, ZNF568, ZNF880, MAN1A1, PTGER4, AREG, YOD1, SAMD9L, CCNI2, PLCD4, GABARAPL1, DOCK8, UCP3, TEX14, KISS1R, CYP24A1, ARHGAP42, APCDD1L, SOCS2, SLC17A8, UTRN, HOXB9, ZNF551, SYT5, SAA2, VDR, LHFPL4, TUBA4A, KLK4, MME, XKR6, SFR1, TMEM59L, MEIS2, ARL14, CCDC71L, CDYL2, CEMIP, NPNT, NES, SECTM1, L1CAM, CLIC4, FZD2, SVEP1, MDM2, FOSB, PRUNE2, MROH6, VILL, XAGE1A, NDUFAF3, PYROXD1, TNFAIP2, IL23A, ADCK5, MEGF11, ZNF516, ZCCHC18, CHN1, ALOXE3, RNF43, GJA3, EPC1, ROBO4, QPRT, CCL20, ZNF605, RPS6KA2, CLDN4, ZNF585B, PDGFB, PLAUR, ZNF136, TYW1B, KLF12, CDH1, SYT16, DLEC1, PRAG1, PAQR8, RND1, SAA1, KLB, ZNF282, SLC10A4, PIWIL4, FREM2, CACNA1G, CRB3, SMURF1, CA8, MECOM, RHOB, PLAG1, CCDC80, CDK6, CST6, IQCJ-SCHIP1, PON3, JUNB, RAB17, CAPS, NR2F2, DTL, TRMT10A, JUN, QRICH2, POC1B, SLC43A3, ZNF300, ZNF184, DLX2, GALNT16, ALPK3, CLDN1, RUNX1, H4C14, LZTS1, SUSD4, KLHDC3, ITGB3, POT1, TMEM92, PCDHGC4, SLC25A29, CPA4, NAV3, GPR3, CDKN2AIP, GPRASP3, IGFBP4, SEMA3A, GADD45A, IFIT2, CRISPLD1, TRPS1, ADAM32, SLC3A2, GPR162, FGFR2, DNAH17, ITPKB, ZNF486, PAPPA, COL16A1, ANKLE2, TMEM45B, TPRG1, CDKN1A, LGI2, NIPAL2, MAL2, VEGFC, KITLG, ARL14EP, TMEM215, FOXO4, MX2, EDN1, C3, ZNF14, KLHL3, IFI44, NBL1, CD22, RGS2, LRRN2, RARRES1, ZNF710, RBM47, RBM11, MUC1, CYP27C1, KCTD11, WNK3, GASK1A, FOS, NUAK1, ZFP36L1, PHF3, PADI2, SLC37A1, TGFBI, SMIM11, ZNF140, RAB3IL1, SLAIN1, CNTN1, PRPF40B, MAST4, PCDHA4, KANSL2, CHAC1, GRIN2A, CREB5, MAP2, CCDC7, HMX1, STEAP2, CD70, ROBO3, NAPSA, VXN, TPM1, NABP1, COL5A1, KDM6B, EPS8, KANSL1L, CMPK2, CPVL, APLF, EREG, GBGT1, SDC2, IFI6, DEPDC7, HMGN5, EGR1, CDKN2B, CACNG7, PTGES3L, TNFRSF10B, ANPEP, CNTRL, NUPR1, APOBEC3D, ERRFI1, AFAP1L2, MBNL2, FHDC1, ZNF670, ARC, DKK1, CYBA, ZNF426, DCLK2, KSR2, SYNM, WNT10B, EPB41L5, IRF1, TUBB2B, TMEM25, PALM3, EPAS1, STK31, EXOC8, TRO, RFC5, MOB3B, SPINT1, PDE4D, CLDN15, LRRK2, ZNF79, MEPCE, RAB27B, DDIT4, ZNF655, SGCE, GPCPD1, CRCP, AMPD3, AMN, RBP7, LOXL1, DUSP1, SH2D2A, FHIT, DLX6, TSPAN31, BRDT, OXTR, PRR5L, ABCC2, LAMC2, PLXNA3, ZNF335, PGM2L1, TNS4, SHANK1, ZNF350, SYT11, PDGFA, RGS11, LAMP3, CSF2, CPEB1, BIK, ACTR3B, FGF1, NREP, GALNT6, TMEM150C, RTL8B, SALL4, XAGE1B, ABCG2, SPDEF, OR2A7, CCL3L1, LMTK1, C14orf132, ALDH2, CFAP69, MZT2A, GEM, JAM3, SEMA5B, PMS2, PCDHAC2, SMPDL3B, CPQ, CRYBG1, KYNU, IRAK2, PLXNC1, NUAK2, IFIT3, CRISPLD2, ISG15, MMP19, EPOR, FOSL2, GJB2, KIAA0040, GLI1, GSDMB, RBM15, SFRP1, RGMA, TNFSF13, HMMR, TP53INP1, NRIP1, ADA, TGFB2, ADRA2C, ACTN1, SIRT1, SPNS2, SLC9A9, GCOM1, ARK2C, NID1, BDKRB2, EXT1, ZNF251, GPC4, HOXB4, PRAF2, PLTP, MDFIC, TSC22D2, IL32, KHDRBS3, ANKS1B, KIAA0408, MMP14, ZNF45, AEN, HAS2, CD302, TRANK1, MMRN2, ZNF888, REL, PCDHA6, AOX1, FOSL1, SP110, BDKRB1, SOCS1, PAG1, PLAAT4, FNDC10, NLRP12, PRSS51, BCDIN3D, CDK15, CXCL6, ETS2, ANO4, TJP2, YBX2, LOXL2, COL8A2, FLRT2, SULT4A1, ASNS, SCHIP1, FAM20C, SOX17, DPYSL5, RFFL, TBX4, LACC1, ZC4H2, HACD4, ANO9, C11orf91, ARAP2, PMEPA1, COL13A1, BTC, ATP12A, TARS3, NKX2-5, PTPRN2, GRPR, TMEM154, SYNE1, CCDC174, GRAMD2B, GOLT1A, SCEL, FCGBP, GSPT2, CXCR4, ZNF473, TPD52, FEZ1, ZNF829, CCNT1, TAF1D, KICS2, NOTCH1, POU2F3, TCP11L2, INPP4B, OAS1, VANGL2, KLF11, OASL, PIK3R5, SERTAD1, CYP4F11, POMZP3, TNFRSF9, CCDC181, SLCO2A1, LRRIQ3, WTIP, MFAP2

Column: jciinsight-6-146098-s030.xlsx-Supplementary_Table_7-Alias
Caption: Supplemental tables 1-7
Genes (1307): ZSCAN31, SYN2, TMEM163, LXN, SDCCAG8, P3H3, RAB7B, SLC22A23, MAP10, SLC22A3, GJA3, STEAP2, TNFSF13, EPOR, SLC17A8, SH3TC1, KDM7A, MAOA, CDYL2, PLAC8, ZSWIM4, TTC9, DDIT4, LPAR3, FCMR, SPDEF, CNTN1, ZNF251, PHLDA1, KLHL3, F2RL2, PRDM8, ARHGAP42, CITED2, XKR6, RASL10A, NTSR1, DGLUCY, RPS6KA2, DKK3, ETS2, UBE2QL1, CHAC1, SACK1B, SAA1, C21orf91, EVA1A, EREG, SYNE1, NUPR1, PCDHGB7, STK32A, ATP12A, NUAK2, ZNF468, GJB2, KDF1, FCGBP, DUSP10, ZNF724, SERPINE1, CNOT4, COL5A1, EMP1, NR2F1, KIFC2, PLPP3, OAS2, MAK, SDR16C5, C11orf91, NR4A3, NR4A1, ZC4H2, MBNL2, SPSB1, APOBEC3D, TPRG1, PTPN21, FOS, OSCP1, TUBB4A, ICAM1, SLCO2B1, SLC37A1, THSD1, TNFRSF10D, TMEM178B, ZNF829, ADPRM, ZNF516, IMMP2L, PLLP, TGFBI, CCDC174, PRR18, ASNS, CYP4F11, NLRP12, EPC1, PTPRU, NFIB, IRAK4, SALL4, LYPD1, IL6, DLK2, RHOB, VSTM4, SLC34A2, TCF7, HDAC9, IL23A, GPCPD1, LRP3, ZNF467, IFITM2, TGFB1I1, POC1B, LGSN, CERS1, NUAK1, FAM20C, LRRK2, SERTAD1, AOX1, ANGPTL4, ZNF844, TLCD4-RWDD3, RNF43, AREG, BRDT, APOBEC3B, ERRFI1, MPZL2, RASGRF2, STK31, SMURF1, SDSL, FOXJ1, CFAP43, H4C15, ANKLE2, ZNF625, RRP15, TMEM150C, SYT15B, GABARAPL1, NREP, AKR1C1, ZNF256, CCDC17, TLR3, ZKSCAN1, ZNF564, TPBG, ZNF677, SEPSECS, ITGB2, CDKN2AIP, APCDD1L, ZNF280C, PLCD4, INPP4B, SLC6A17, ARL14EP, CSRNP1, PDZD2, LTN1, DPYSL2, SAMD9L, PMAIP1, NAPSA, MME, PRKG2, PIWIL4, TENT5C, EFNB2, FHIT, TREM1, FZD2, SMPDL3B, TMEM45B, MTUS1, NOTCH1, SLC16A9, CRIP2, MECOM, MBNL3, RBM11, PTPRN2, IL17RE, EGR1, CD83, OXTR, SELPLG, DPYSL5, LMTK3, EEA1, PRR5L, APLF, MAN1A1, KANK3, IGFN1, BTBD19, TMEM184A, TPST2, IRF5, RRAD, INSC, TYW1B, PTGER4, ADAP2, DDX60, ARHGDIB, KIF1A, CCDC7, ZNF808, NDST1, TMCC3, GRIN3B, ZNF583, RAC2, BLACAT1, AFAP1L2, NID1, KIT, ANKRD1, EPPK1, CYBA, BDKRB2, ZNF350, LTK, ZNF268, TRANK1, ANO4, CPVL, TNS4, PDGFB, C5orf34, TNC, ARRDC4, AKR1B10, CPEB1, PLTP, TSC22D1, CCDC71L, GSDMB, MMP19, EDN1, IVL, SERPINA1, ZNF766, SPINT1, ATP8A1, BCHE, ALOXE3, KIF26B, SRGAP1, CAPS, ACOX2, ERICH5, LIMS2, SYT16, FGF1, LRCH2, PCDHGC4, C14orf132, SUSD4, TTC22, KCNN4, CES3, CAPN3, PTGES3L, TENT5B, ISG15, PLAG1, JAM3, TMEM255B, TRIM34, GABRQ, PYGO1, ZNF267, UCP3, H4C8, SIX2, B3GNT5, THBS1, GOLT1A, CXCR4, LAMB3, PRAF2, RIMBP3, MCL1, BEX4, DLX6, OBSCN, SLCO2A1, STEAP1, CYP1B1, COL8A2, PRR4, BIRC3, CLDN4, TIMP4, MUC16, TCP11L2, CECR2, RDH10, SKIDA1, COL13A1, BRSK2, TARS3, ZFP36, MRC2, ARL14, TMEM88, NFATC2, SYT1, MYO10, DNAH17, ADAMTS12, CDH3, MARCKS, GNA15, DOK3, EEIG2, CRB3, SAMD9, RUNDC3B, GALNT6, XDH, PIK3R3, MLLT11, NAMPT, LPIN1, JPH1, SLC3A2, DKK1, CD74, IFI6, GRAMD2B, RASD1, IER2, PCDHA3, TKTL1, HHIPL2, ATP8A2, CCDC80, WTIP, KDM6B, KRTAP2-3, SYCP2L, ELF3, BCAT1, ANK1, HSPA2, INKA2, EPS8L1, TSPAN7, DLEC1, GLRB, ZBTB43, CACNA1G, KHDRBS3, KISS1R, GLIPR1, TMEM59L, PALM2AKAP2, ADCK5, ZNF665, SHOX2, MYL9, CATSPERT, INPP5A, ZFP82, ZNF790, STX1A, MLH1, AMPD3, SLC10A4, MOB3C, CPE, SLC38A3, ALDH1A3, BCDIN3D, PLXNA3, ROBO3, GATA6, EPS8, HSPB1, GTF2IRD1, BMP8B, ITGA7, KANSL2, ARAP2, FGF11, GSPT2, KRTCAP3, WNK3, COL16A1, LYPD3, LONRF2, GRIN2A, NPNT, CLIC4, CLDN15, NAV3, ADM, BCL2A1, IGF1R, DIO2, CCL3L3, FBLN2, CRISPLD2, OR2A7, P2RY6, HIVEP2, PRUNE2, AZIN2, ZNF14, GPR162, PALM3, MATCAP2, FEZ1, PEX16, PGBD2, BMPER, GFPT2, SLC18A2, IFIT1, DSC3, CIITA, QRICH2, ZNF165, CD24, ST14, IRAK2, FREM2, NEDD4L, SIRPB1, GBP3, SPOCK1, MTMR7, DUSP6, RNF182, ZNF888, CNIH2, BDH1, SLC7A4, CLDN7, CHSY1, ROR2, LASP1NB, CXCL1, GSAP, SHC3, GALNT16, GPNMB, EPHA4, FRMD6, SLC6A3, ELOVL2, OSBPL8, IRF7, MEPCE, MASP1, GALNT9, ZFP36L1, GRPR, ARID5B, ARG2, ZNF628, NPR1, STMN3, DAAM2, SLC16A2, ZNF773, PTP4A1, ZNF282, GADD45A, RTL8B, SPRY4, DISC1, NKAIN1, TRO, ABCA1, WNT5B, IL1RN, C6orf141, SPSB4, ZNF383, KRCC1, DDIT4L, ZNF140, PMEPA1, RARRES1, ZNF273, EPCAM, BDKRB1, SYT5, METTL27, PAX8, MYH15, ADAM8, LIF, DMTF1, ZNF610, ZNF594, SLAMF7, N4BP3, SFMBT2, NT5DC3, CPM, KCND1, HSPB8, RNASE4, L1CAM, SH3RF3, USP18, ZNF442, ITPKB, SHLD3, UBE2N, BTG2, OVGP1, SLC25A27, PRRC2C, ZSCAN21, ZNF212, IGF2BP3, MX2, ZNF568, DHX58, PLAUR, TIFA, GCOM1, TNFAIP3, SCYL3, DOCK11, ZNF135, TNFRSF9, PXDN, TBX20, CRADD, HMX1, GBGT1, LAMC2, NEK3, INO80, SLC25A29, PTPRH, SULT4A1, ADIRF, PITX2, BMP4, PRR15, ADGRG1, FOXD1, ADRA2C, BEND4, AMOTL2, ZC3H6, ADAM32, RGMA, RAB27B, CPNE4, RHOU, LRRN2, FOSB, CD302, MEIS1, SNN, NR1D2, FBN1, LYNX1, MERTK, YBX2, CYLC2, ZNF670, F2RL1, PDE4A, PGCKA1, LGI2, H4C14, KCNIP2, ARK2C, PRICKLE1, ATF3, PIEZO2, AASS, IFNLR1, MAP7D3, ZNF469, STRIP2, ST3GAL1, SHANK1, KIF6, HERC5, HTRA3, MYRIP, AKR1C2, KLF11, ZIC5, MAP7, HELB, SLC49A3, DTX4, CXCL6, BARX2, PLAU, ZNF669, VEZT, CPQ, JCAD, CLCN4, APLN, ITPKA, PNMA2, DLX2, CLIP2, RNF157, NIPAL2, ANO9, HOXB8, FBXL13, CCDC181, GRB7, IL11, HSH2D, USH1C, MET, MDFIC, CSRP1, AGPAT4, SYT8, PAPSS2, PPP4R4, ZNF425, CD70, XAGE1B, RSRC2, ERN1, ZNF649, NMNAT2, PSRC1, LIMA1, LPCAT1, RIPK4, POU2F3, RGS5, FLRT2, TDRD6, TPPP, APOL6, FOXL2NB, SEMA3E, AKR1C3, MYLK, ODR4, SORT1, CD82, NFKBIA, UTRN, FHAD1, RGS11, PAQR8, COL12A1, CNTRL, ZCCHC18, DET1, CGNL1, BCL3, RNF212, FHDC1, MAFF, PARD6B, IFI16, RAB17, PRSS51, CAMK1D, ZNF136, ZNF528, PLXNB3, KIAA0040, OLFML2A, SP4, HOMER1, MUC1, CYLD, BAZ2B, SLC7A5, BST1, SLC52A3, NHLRC1, PDE4B, NPTX1, KLF12, ANKH, PID1, SLC16A14, MN1, RNF223, TRIM38, SUSD2, SOBP, WNT10B, ZNF335, CACNG7, MYC, PISD, ZDHHC17, MYADM, FGD6, RADX, AMBRA1, PRDM5, TNFRSF1B, KLK4, G0S2, KLF2, MDFI, FAM228B, RCOR2, OVOL2, KRABD1, SEMA3F, IL24, IRF1, PCDHA12, CDK17, DAB2, FMN2, PCDHAC2, ZNF45, C1orf116, SERPINB5, MYEOV, SOX7, CCNT1, SRGAP3, CYP1A1, SLC15A3, MEIS2, ZNF655, KITLG, COL17A1, NRG4, TPM1, VWA1, BHLHE40, AMN, GCNT1, SLC4A4, RTL8A, GPC4, POT1, PROC, GPRASP3, RAPGEF4, LZTS1, CDK6, ZNF385B, LOXL2, TMEM253, PON3, TRMT10A, RP1, RSPO3, HOXA13, PTPRS, LACC1, EEF1A2, PLXNC1, KYNU, VDR, KRABD2, DGAT2, FGFBP1, CEMIP, EGLN3, DMRTA2, STAP2, PLOD1, NRIP1, REL, LRATD2, ARPC1B, DCLK2, ITGB3, KLF10, PRRT2, FNDC10, ZFPM2, CXCL2, FAM167A, PTK7, KLHDC3, CYP27C1, LHFPL4, CAVIN2, ACOXL, C3, PLEKHA6, ACP7, PTPRJ, ZNF853, CCDC148, PCDHA4, CCN5, PKP1, TP73, NR2F2, CHN1, FZD8, FOSL1, VGF, TJP2, SPRED3, CRCP, RGS2, EFEMP1, CACNG4, PTK2, UPK3BL2, OAS3, P3H2, UPK1A, HIVEP1, MROH6, SFR1, F3, DEPDC7, GRIN1, PACSIN1, TMEM25, PHACTR2, RAB38, VWDE, CISH, TRAM1, MYO1E, BACH1, DEUP1, ZNF800, PTGES, SOCS2, IFI44, NRDE2, UBL3, ARHGAP24, SYT11, PCDHA6, CCNL1, VILL, GJA1, TPD52, MAP2, MATN2, ZNF79, FOXL1, GHDC, PDZD4, PDGFA, PYROXD1, ELK3, KCTD11, TSPAN31, GADD45B, TNS1, TNFRSF11A, KLHDC7B, NABP1, ADAMTS6, NCF2, PNPLA4, TUBB2B, IFIT2, SEMA3D, COL4A2, CYP24A1, NFIA, ALPK3, PAPPA, PRSS22, TNFRSF6B, IQCJ-SCHIP1, ARL4C, RHEBL1, TUBA1A, GREB1, RUNX1, CALML4, TOX2, ZNF26, ZNF613, UPK3B, TRPS1, C8orf88, ZNF43, S100A3, MX1, PCDHB8, KIAA1217, RYR1, CCL20, CRYBG1, P2RX5, XAGE1A, CPNE5, CCNI2, CST6, IFIT3, MSI1, SCEL, PSD4, BIK, GORAB, ARHGEF33, RBP7, CPEB4, SYNM, IGFBP3, HEY2, PLK3, PTBP2, MZT2A, SLCO5A1, ZNF217, TLCD4, CACNA1B, STING1, QPRT, SLC43A3, KIAA0408, BICC1, DTX2, FAM133B, ZNF28, SOX17, RCHY1, TNFRSF10B, EXT1, PCSK1N, CCL28, EXOC8, ABCC2, TEX14, PTK2B, PDZK1IP1, ENOX1, CAMK4, FBXO4, PHF3, IGFBP4, IGLON5, SH2D2A, NRIP3, TAF1A, PAG1, NFKBIE, IL18R1, SLAIN1, ZNF585B, SOCS3, PLCH1, ESRP1, NATD1, LAMP3, SMIM11, ARSL, TAMALIN, MMRN2, B4GALNT3, FGB, APOBEC3G, ISG20, ADORA2A, RAB3IP, PRPF40B, ING3, ESM1, SPNS2, FKBP11, CREG2, TAF1D, AASDH, NCKAP5L, YOD1, GPR3, HMMR, MMP16, ROBO4, CCNG2, CA8, TAGLN, HSPA1B, DNAJC1, PDE6B, SMTN, COL18A1, EPB41L5, CREB5, FAT4, CLCF1, FSTL1, FOXO4, RAET1L, SVEP1, PIK3IP1, NKX2-5, NME1-NME2, ENC1, TGFB2, XAF1, ZNF184, ARC, JUN, ACTN1, TJP3, HOXB4, PLK2, ZNF793, LGALS3BP, CDK15, MMP14, CD22, DUSP5, KIAA0319, ABCG2, ABL2, IFIH1, IFFO2, ZNF605, IL33R, FAM86B2, ZNF486, KLB, GEM, LAMA1, LAD1, FKBP10, CASQ2, NES, SH3TC2, PIP5KL1, CR2, DTL, EFHD1, FAS, GPRC5C, PEG10, ELAPOR1, POF1B, TRABD2A, EDN2, GLI1, GPX7, GPR87, TRAF1, TMEM215, PPP1R15B, NPAS4, MUC22, RND1, ADAMTS16, FRMD3, SDC2, ANKS1B, EPAS1, RHBDL2, TMEM92, CDKN2B, COL4A5, LOX, APOL1, PGRMC2, ZNF300, SMIM43, ZNF426, FOXL2, SYK, KICS2, LMTK1, HMGA2, SEMA3A, CSF1, CFAP69, RAB3IL1, TMEM116, IL32, MCTP1, DOCK8, ARHGAP4, RNF128, PPP1R15A, SECTM1, STARD13, JAG1, HACD4, LOXL1, GNG11, LMO1, HERC6, OASL, BRICD5, KIF5A, HMGN5, PIK3R5, ZMAT1, DNAJC15, MFAP2, H3C14, KANSL1L, ZNF430, PDE4D, IL7, HRCT1, ZBTB46, TXNIP, PLAAT4, CDH1, ACTR3B, ZNF473, RFFL, ARHGAP20, AEN, ZNF454, DRC11, LRRIQ3, IDNK, PMS2, TSC22D2, CEP295, ADA, CPA4, LAMB1, CXCL5, GIPC3, PRIMA1, HAS2, RAD52, DSP, EFNA1, ZNF3, MYB, MCAM, TMEM200C, MDM2, SHOC1, LETM2, UPP1, OLFM1, MMP1, TMEM74, HSPA6, HBEGF, DYSF, RBM47, PGM2L1, DYRK1A, TP53INP1, MOB3B, PPCDC, SMAGP, ZNF582, OXER1, DZIP1, ANPEP, KRT19, SLC9A9, FOSL2, UBA7, DDIT3, CBLC, CCDC122, MAL2, SMPD1, GUCY1B1, TBX4, SCNN1A, SCD5, CRISPLD1, CD38, REXO5, ZNF92, SEMA5B, FGFR2, KRT81, SLC38A2, L3MBTL4, MEGF11, DMRT3, PLD6, ALDH2, TMEM74B, GASK1A, SLIT2, CA12, LPXN, SGCE, TUBA4A, ZNF501, HOXA9, ZNF570, ARHGEF5, MXD1, GLIS3, TCHH, SUSD5, CHD5, KSR2, TNNC1, NDRG1, RAP1GAP2, ZKSCAN5, ABCA13, CYTH4, PRAG1, BCL2L15, PADI2, CEBPB, CTSV, SPRY2, ZFHX2, BTG1, CYP4F3, IL31RA, SLFN12L, CD274, ROBO1, SFRP1, CXCL8, HES7, MAP3K12, CTHRC1, CDKN1A, WNK4, ANKRD23, BTNL9, CMPK2, TMEM154, TNFAIP2, ZNF577, NDUFAF3, RET, TMEM45A, JUNB, CADPS2, VXN, MLLT3, SUSD3, MAST4, USP43, ZNF710, GCNT3, CXCL3, POMZP3, HOXB9, BLTP3B, ZNF730, IGFBP2, SPDL1, KLF6, LAMA5, ZNF69, CLIC6, ZBED2, SAA2, ZC3H12C, NOCT, VEGFC, SOCS1, IL18, DUSP1, ACSL5, NANOS1, SP110, SIRT1, ZNF697, DNM1, ZNF551, CSF2, CA2, CLDN11, ZNF880, MAPK15, CLDN1, NGEF, PEAR1, GALNT3, PYCARD, SCHIP1, DUSP4, PDE5A, BCL10, ZNF678, RBM15, LIMCH1, NBPF12, OAS1, SEMA3C, RFC5, COL4A1, VANGL2, NPR3, BTC
